Paper: PMC10840336
Gene lists read by software from the paper's tables and supplementary files (Rummagene). Names were converted to human gene symbols, whatever the organism studied; row order is not kept.

Column: mmc1.docx-1-Name
Genes (5): XBP1 RRBP1 HSPA4L UFD1 HSPA2

Column: mmc1.docx-2-Gene_name; mmc1.docx-3-Unnamed_0; mmc1.docx-4-Unnamed_0; mmc1.docx-5-Unnamed_0; mmc1.docx-6-Unnamed_0; and 3 more
Genes (17): PNPLA8 ELOVL1 FAXDC2 LPL ACSL5 PITPNM2 FABP1 FAAH2 FA2H ACOX1 ACOT8 HADHB SCD HADHA ABCD3 CPT1A HSD17B12

Column: mmc1.docx-10-Iterm; mmc1.docx-11-Iterm; mmc1.docx-12-Iterm; mmc1.docx-13-Iterm; mmc1.docx-14-Iterm; and 3 more
Genes (22): SIGIRR AHSG KCNJ8 PARK7 ZP4 TINAG HMOX1 ULK1 CX3CL1 IL17RA VTN PTGER3 EDA2R LITAF GPD1 LIFR TIPE3 RPS27A EREG IL31RA IL13RA1 ENPP1
